Source: Rummagene, which extracts columns of genes from supplementary tables. Genes are given as human symbols even where the study used another organism, and not in the table's order.

Genes (24): ABAT ADPRHL1 AFG3L2 AIRE C1orf35 FBRSL1 GALNT2 HLA-E HLA-F IL32 MAD1L1 NOTCH4 ODAD2 PDIA6 PLCL2 PRF1 RUNX3 SEC14L1 SLC16A3 TNXB WNK4 ZBTB22 ZC3H12D ZNF528
Column: mmc1.xlsx-DMRs_Children4-overlapping_genes

Genes (33): ADK AFAP1L2 ANKRD33 ARHGEF37 CDKN1B DLX1 DNAH14 FAAP20 GAS7 GATD3 GDAP1L1 GJB6 GNAS GPX1 GTF2IRD1 ICAM2 JUN KBTBD7 LRAT MSLN NODAL PIK3R1 POMGNT2 PTEN RASA3 SLC43A2 SLC44A2 SPG7 SPHK1 SPICE1 TOX2 ZBTB22 ZNF574
Column: mmc1.xlsx-DMRs_Children8-overlapping_genes

Genes (23): B3GALT4 C11orf21 ELP3 EMILIN1 GSDME KCP L3MBTL1 LGALS3BP MAD1L1 MEST MYO1C NODAL NR2C2AP NR4A2 PARD6G PEG10 PPP1R27 SLC12A9 SMIM24 SYMPK TOLLIP ZBTB38 ZNF398
Column: mmc1.xlsx-DMRs_adolescents-overlapping_genes

Genes (66): ADAMTS17 AEBP2 AK4 AMPD3 APBA2 APOB ATAT1 BRD1 C11orf21 C2 C4orf36 CACNG4 CBFA2T3 CCDC57 CD247 CD3G COL11A2 COL2A1 COLEC11 CRIP2 CSNK2A1 DHX16 DIP2C GABBR1 GAS7 GRAMD1B HLA-E HOXA2 HOXC4 JCAD KCNK13 KHDC3L KLF11 LAMA3 LPCAT1 LTB MEST MPIG6B MTHFD1L NR4A2 PADI3 PDE6B PEG10 PRDM9 PRTN3 PTCRA PYGL RAD50 RASSF5 RPA2 SCAF8 SEPTIN9 SLC37A1 SSH1 ST6GALNAC1 STAT3 STK33 TGFA TINAGL1 TNF UBASH3A UPP1 VPS13D VSX2 WT1 ZNF70
Column: mmc1.xlsx-DMRs_adults-overlapping_genes

Genes (11): CKS2 GALNT2 IMPA2 JPH3 KCNA3 MXD3 PCNT RUNX3 SLC16A3 TBC1D16 UBR7
Column: mmc2.xlsx-Children_4-6-Mapped_gene_EWAScat

Genes (9): ADISSP FAM135A GIMAP4 HLA-E MFSD6 SREBF1 SSH1 STOX2 TTC39C
Column: mmc2.xlsx-ADULTS-Mapped_gene_EWAScat

Genes (6): ENDOV HLA-A HLA-E HLA-F IL32 ZG16B
Column: mmc3.xlsx-Children_4-6_-NO2monthly-Unnamed_6

Genes (9): ABAT ADPRHL1 C4B DCUN1D2 METTL22 SKIC2 TCL1A TRIM26 ZNF528
Column: mmc3.xlsx-Children_4-6_-URBA-Unnamed_6

Genes (6): AIF1 CD79B PFKL PWP2 RASA3 TRIM26
Column: mmc3.xlsx-Children_8-10_-URBA-Unnamed_6

Genes (6): B3GALT4 FAM53B L3MBTL1 LGALS3BP RPS18 TRIP6
Column: mmc3.xlsx-Adolescents-PM2_5month-Unnamed_6

Genes (29): AGPAT2 BAZ2A BRD1 C11orf21 C2CD4C CALCA CALCB DIABLO GALNT2 HLA-E HOXA3 HOXA5 L3MBTL1 LIME1 MEST PEG10 PPP2R2B RUNX3 SLC10A7 SLC16A3 SLC44A2 SSH1 STOX2 STX16 TSPAN32 TTC39C UBR7 ZBTB22 ZGPAT
Column: mmc5.docx-0-Gene_symbol

Genes (36): ASZ1 B3GALT4 BAZ2A CAMSAP3 CCDC15 CD247 CDC14B CPEB3 GATA4 GRIK1 HEATR6 KLK5 LIFR LIMS2 LRPAP1 LYPD5 NARS2 ODAD2 OSR2 PCNT PLCE1 PRKAR1B QRICH2 RANBP3 RNF213 SIGLEC9 SLC10A7 SLC4A11 STX16 TAFA5 TNXB TTC17 UBR7 VRK1 ZNF20 ZNF574
Column: mmc5.docx-6-RefGene

Genes (26): ALS2CL C2CD4C CDC25A CDK12 CMKLR1 CNTN4 FAAP20 HGFAC JPH4 MAP1S NAV2 NLGN1 NPAS4 PKD1L1 POU4F2 PPP2R2B RNF44 SERPINH1 SH3GLB1 TLE4 TNXB TTC7B TUBAL3 UCKL1 UPK1A ZFPM1
Column: mmc5.docx-7-RefGene

Genes (20): ACOXL CCDC85A CD7 CUX1 ECHS1 GFRA3 GMPPB LFNG NBPF1 NOTUM PARD6G PGBD2 RPS27L SKI SULF2 TRAPPC9 TUBA1C ZFR2 ZNF268 ZNF416
Column: mmc5.docx-8-RefGene

Genes (21): ACMSD ACTL6A AGPAT2 APRT CD247 CNPY2 HDIP1 LRFN3 MXD1 MXI1 RHOBTB3 SBF1 SCAF8 TMEM218 TNXB TSLP TSPAN18 TSPAN3 TTC39C ZBTB20 ZNF385A
Column: mmc5.docx-9-RefGene

Genes (9): ANO1 ATP2A3 ESRRG OPCML PLXNA2 RNF186 TCF3 ZFP82 ZNRF3
Column: mmc5.docx-10-RefGene

Genes (18): CD247 PCNT PRMT2 UCKL1 ZIK1 ZNF134 ZNF154 ZNF211 ZNF304 ZNF416 ZNF419 ZNF530 ZNF547 ZNF549 ZNF551 ZNF671 ZNF772 ZNF773
Column: mmc5.docx-11-HGNC

Paper: PMC12794040
